Paper: PMC13740644 (part 1 of 2)
Source: Rummagene, which extracts columns of genes from supplementary tables. Genes are given as human symbols even where the study used another organism, and not in the table's order.

Column: ab-250962-Supplementary-4.pdf-4-Gene_Symbol
Genes (47): BTBD19, CAP2, CCDC77, CEP20, CHCHD5, CYP1A1, DNAJB1, ECHDC3, GADD45B, GTF2E1, HAUS2, HELB, HMGCL, HSD17B11, HSPBAP1, ID1, ID3, LINS1, MYLIP, NFKBIA, NPC1, ORC5, P4HA1, PARP6, PCF11, POT1, RNF214, SELE, SLC25A35, SLC38A4, SVEP1, SYF2, TMEM260, TMEM86A, TRANK1, TSPYL4, TXNIP, USP30, UXT, VPS18, ZBTB2, ZC2HC1C, ZMAT3, ZNF280B, ZNF416, ZNF471, ZNF570

Column: ab-250962-Supplementary-4.pdf-11-Gene_Symbol
Genes (41): ABHD3, ADAMTS5, APLP1, AQP11, ATP6V1G1, ATP9A, BEX2, BOD1, CAPN6, CHN1, CNR1, CTF1, ERO1B, FRK, HTATSF1, IGF1R, INPP5K, INTS6, KLF10, LZIC, MPPE1, MSX2, NIT1, NUDT9, PABIR1, PDZRN3, PIM2, PPOX, PRPSAP2, PTMA, PVR, RB1, RORA, SH3PXD2B, SNRNP25, SOSTDC1, SRSF1, STRN3, TAF12, TAS2R10, YPEL5

Column: ab-250962-Supplementary-4.pdf-14-Gene_Symbol
Genes (43): AARS1, ARSA, CACNB1, CCDC39, CD200R1L, CEBPG, CYB561, E2F8, EARS2, EEF1E1, FAM111B, GNPTG, HCN1, HNRNPH2, IQCK, IRAK2, ITGB4, KIFAP3, LRFN2, LYRM1, MME, NCR3LG1, NME4, OPLAH, OTOP1, PARP4, PCDH18, PHKG2, PLA2G4A, PMCH, POSTN, PYURF, REG3G, RENBP, RHBDD1, SLAMF9, ST3GAL5, ST6GALNAC3, STXBP2, THAP6, TNFAIP3, VEPH1, WARS1

Column: ab-250962-Supplementary-5.pdf-0-EIF4A2
Genes (179): A2M, ABCA2, ACTN1, AHNAK, AKAP12, ALB, AP4M1, APOB, ATF7IP, ATP6V0D1, ATXN7L3B, B4GAT1, BAG4, BID, BLOC1S4, BNIP3, C8orf33, CCDC167, CCL2, CDC45, CDK1, CEP290, CHD5, CKS1B, CLIP1, CLTC, COL10A1, COL12A1, COL15A1, COL1A1, COL3A1, COL5A1, COL6A3, COPA, CRACR2A, CRELD1, CRTC3, CRYAB, DCAF6, DENND1A, DNAJB2, DNAJC30, DNTTIP1, DOP1B, DYNC1H1, EEF2, EIF3A, EPPK1, EPRS1, FAM32A, FAR2, FASN, FLNA, FLNB, FLNC, GALNT12, GCA, GCC1, GCN1, GOLGB1, GPN3, GRN, H1-10, HDAC4, HDLBP, HMGXB4, HMOX1, HSP90AA1, HSP90AB1, HSP90B1, HSPA4, HSPA6, HSPB8, HSPG2, HSPH1, HUWE1, IER3IP1, IGF2R, IGK, IL17RA, INTS5, IQGAP1, KAT8, KCTD9, KLHDC3, KRT24, KTN1, LIN54, LRP1, LRPPRC, LZTS2, MACF1, MAML2, MAP1A, MAP1B, MAP4, METTL18, MFAP5, MKI67, MREG, MRM1, MRPL17, MRPL30, MSL1, MSN, MVD, MXRA5, MXRA8, MYH10, MYH9, MYOF, NEFH, NES, NHEJ1, NR4A3, NUMA1, OLFML2A, PAM, PARP12, PCMTD1, PEA15, PHF20, PLEC, POC1B, POLRMT, PPP6R2, PRPF8, PRR5, RADX, RANBP2, RFWD3, RLIG1, RLIM, RPS6KA4, RRBP1, RRM2, RUNDC1, RUNX1, S100A10, S100A11, SACS, SDC2, SKP1, SLC12A6, SLC1A4, SLC75A1, SNRNP200, SPTAN1, SPTBN1, SRSF5, SSNA1, TBCE, TCF25, TCTN1, TFPI2, TIMMDC1, TLN1, TMTC2, TPM1, TPM2, TPR, TRAF5, TRIM35, TRIM59, TRMT13, TSEN34, TSTD2, UBR4, UGCG, UHRF1, UTRN, VCL, VCP, VIM, ZBTB10, ZBTB17, ZC3H7B, ZC3H8, ZFAND5

Column: ab-250962-Supplementary-5.pdf-1-PKM2
Genes (173): A2M, AARS1, ABCF1, ACO2, ACTB, ACTN4, AFDN, AHCTF1, ALB, ALDOA, ANLN, ANXA6, AP1B1, AP2A1, AP2B1, ATIC, ATP1A1, ATP5F1B, BIRC6, C3, CAD, CALD1, CAND1, CAST, CCT2, CCT3, CCT5, CCT7, CCT8, CENPF, CEP170, CHD4, CIT, CKAP4, CNOT1, CNOT12, COL1A2, COPB1, COPG1, CSE1L, CSPG4, CTNNA1, CTNND1, DCTN1, DDB1, DDX1, DDX21, DDX3X, DES, DHX15, DHX9, DNAJC13, DNM1L, DNMT1, DPYSL3, DST, ECPAS, EEA1, EIF4A1, EIF4G1, EIF4G2, EIF4G3, EIF5B, ENO1, ERC1, ESYT1, EZR, FKBP4, FLII, GANAB, GARS1, GART, GDI2, GLG1, GMPS, GOLGA3, HADHA, HECTD1, HK1, HK2, HNRNPM, HNRNPU, HSPA5, HSPA8, HSPA9, HSPD1, HYOU1, IARS1, IMMT, IPO5, ITGAV, ITPR3, KHSRP, KIF5B, LAMB1, LAMC1, LCP1, LIMA1, LMNA, LMNB2, LMO7, LPP, LRRFIP1, LUZP1, MATR3, MCM2, MCM3, MCM4, MCM7, MOV10, MTHFD1, MVP, MYBBP1A, MYO18A, MYO1C, NAA15, NASP, NCAPD2, NCKAP1, NUP153, NUP214, NUP98, OGDH, OPA1, PARP1, PC, PDIA4, PDS5A, PGK1, PKM, PLS3, PLXNB2, PPP1R12A, PRRC2C, PSMD1, PSMD2, PYGL, RAI14, RDX, ROCK2, SEC31A, SERPINH1, SF3B1, SMC1A, SMC2, SMC3, SMC4, SMCHD1, SND1, SRRM2, STIP1, SUPT16H, SUPT6H, SYNE1, SYNE2, TCOF1, TF, THBS1, TJP1, TKT, TOP1, TOP2A, TPM1, TPM2, TPM3, TPM4, TUBA1A, TUBB, UBA1, UGGT1, UPF1, USP7, XPO1

Column: ab-250962-Supplementary-5.pdf-2-USO1
Genes (177): ABCF1, ACAA2, ACACA, ACADVL, ACO1, ACTA1, ACTA2, AFP, AKAP9, ALDH1A1, ANXA2, AP2A2, ARHGEF2, ATP2B4, ATP6V1A, ATXN2L, BAZ1B, BOD1L1, CANX, CAPN1, CAPN2, CARS1, CCT4, CDC5L, CLUH, COPB2, COPG1, CSDE1, CTNNB1, CUX1, CYFIP1, DDX17, DDX18, DDX46, DIAPH1, DNAJC7, DNM2, DOCK7, DPP3, DPYSL2, EDC4, EEF1A1, EFTUD2, EHD1, EHD2, EIF3B, EIF3C, EPB41L2, EPHA2, FAM120A, FAT1, FBN1, FSCN1, FXR1, GAPDH, GAPVD1, GBF1, GDI1, GLS, GLUD1, GOLGA4, GSPT1, HNRNPA1, HNRNPA2B1, HNRNPK, HNRNPUL2, HSD17B4, HSPA2, ILF3, IPO7, ITGA6, ITGB1, KIAA1217, KIF4A, KPNB1, LAMA5, LARP1, LETM1, LMNB1, LONP1, MCM5, MCM6, MDN1, MIA3, MSH2, MSH6, MYO1B, MYO1D, NCOR2, NDUFS1, NFKB2, NNT, NPEPPS, NUP133, NUP205, NUP93, P4HA1, P4HB, PABPC1, PABPC4, PALLD, PALM2AKAP2, PDCD6IP, PDLIM5, PDS5B, PFAS, PFKL, PFKP, PGAM1, PGD, POR, PPFIBP1, PPL, PREP, PRRC2A, PSIP1, PSMC1, PSMC3, PSMC5, PTK7, QARS1, RAB11FIP5, RAD50, RARS1, RBBP6, RIF1, ROCK1, RRM1, RTCB, SAFB, SARS1, SCIN, SEC23A, SEC23B, SF3A1, SF3B2, SF3B3, SFPQ, SHMT2, SKIC3, SMARCA5, SPAG9, SSB, STAT1, SWAP70, SYNCRIP, TARS1, TCP1, TGM2, TJP2, TNC, TOMM70, TPM1, TPM3, TPX2, TRIP11, TRIP12, TUBA4A, TUBB3, TUBB6, TUFM, UBA2, UBA6, UBAP2L, UGDH, UNC45A, USP14, USP5, VARS1, VPS13C, VPS35, WASHC2A, XPO5, YARS1, YLPM1, YWHAE, ZNFX1

Column: ab-250962-Supplementary-5.pdf-3-NUP107
Genes (178): AAK1, ACAA1, ACAT1, ACSL4, ADAR, ADNP, AFG3L2, ALCAM, ALDH18A1, ANKHD1, ANKRD17, ANXA5, AP1G1, AP3B1, AP3D1, APOA1, APPL1, ARCN1, ARFGAP3, ARHGAP35, ASNS, ATL3, ATP2B1, CALR, CALU, CCAR1, CCDC88A, CCT6A, CLASP1, COBLL1, CUL1, CUL3, DARS1, DDX19B, DDX24, DDX31, DDX5, DHX29, DIDO1, DLGAP5, DNAJA1, EIF2A, EIF2S2, EIF3D, EIF3E, EIF4A3, EIF4B, ERBIN, EXOSC10, FERMT2, FH, FILIP1L, FNDC3B, FUBP1, GCLC, GEMIN5, GFPT1, GOT2, GPI, GTF2I, HADHB, HCFC1, HLTF, HMOX2, HNRNPA3, HNRNPR, HSPA4L, IARS2, IDE, IMPDH2, INF2, IPO4, IQGAP3, ITGB3, KARS1, KIF11, KIF15, KIF1B, KNL1, LAP3, LDHA, LDHB, ME1, MPRIP, MRC2, MTAP, MTHFD1L, MTREX, MYO1E, MYO9B, NARS1, NCAM1, NCAPG, NEXN, NIBAN2, NID2, NSUN2, NUCB1, NUDC, P4HA1, P4HA2, PA2G4, PACSIN2, PAFAH1B1, PALLD, PAPSS1, PGM1, PGM2, PHLDB1, PITRM1, PLA2G4A, PLAA, PLOD1, PLOD2, PLOD3, PPP2R1A, PRKDC, PRPF40A, PSMC2, PSMC4, PSMC6, PSMD12, PSMD3, PSMD5, PTPN11, PTPN23, RBM25, RPS6KA1, RRP12, RTN4, RUVBL2, SAE1, SAFB2, SART3, SDHA, SEC16A, SEC24C, SEC24D, SEPTIN7, SEPTIN9, SHTN1, SLC25A24, SLFN11, SLK, SLTM, SMARCC2, SRP68, SRP72, SRPRA, SRRT, STAT3, STK10, SYNCRIP, TAGLN, TES, THOP1, THRAP3, TNPO1, TP53BP1, TRAP1, TRIO, TTLL12, TUBB4A, TUT1, TXNRD1, UBAP2L, UBE2O, UBR5, USP15, UTP20, VASP, WARS1, WASHC5, WDHD1, WDR1, XPO5, XRN2, ZYX

Column: ab-250962-Supplementary-5.pdf-4-ACTR3
Genes (181): ABCF2, ACOX1, AHCY, AHCYL1, AHSA1, AIFM1, AIMP1, ANKFY1, ANKLE2, ANXA1, ANXA3, ANXA4, ANXA8, ARFGEF1, ARHGEF40, ARID1A, ARPC2, ATP13A1, ATP6V1B2, ATXN2, BAG3, BASP1, BCLAF1, BICD2, CACYBP, CAT, CCDC47, CDC37, CDC42BPB, CDH17, CLIC4, CNN1, COL6A1, COPS4, CPD, CPNE3, CPOX, CPT1A, CPT2, CTH, CTPS1, CUL4A, CUL4B, CYB5R3, DBN1, DDX19A, DDX42, DENND4C, DHX30, DIAPH3, DYNC1I2, EEF1D, EHD4, EIF2S1, EIF3H, EIF5, ELP1, EMC1, ENAH, EPS15L1, ERCC6L, ESPL1, ESYT2, ETF1, EXOC4, FARSB, FKBP10, GALK1, GC, GIGYF2, GLDC, GOLGA2, GOT1, GPD2, HARS1, HDGF, HIP1R, HMMR, HNRNPD, HNRNPL, HOOK3, IDH1, IDH3A, ILF2, IPO9, ITGB4, ITIH4, JUP, KIF1B, KIF23, LNPEP, LRRC40, LTA4H, MAN2A1, MAPRE1, MDC1, MMS19, MRE11, MTDH, MTOR, MYL9, NBAS, NCBP1, NEDD4L, NF1, NFKB1, NOP2, NPLOC4, NSF, NUP155, NUP160, OGT, OLA1, OXCT1, PAK2, PAPSS2, PCBP1, PDE5A, PDXDC1, PEAK1, PHLDB2, PLG, PLS1, POLA1, PPA1, PPFIA1, PPP2R5D, PPP5C, PPP6R3, PRDX1, PRDX6, PRKCSH, PRMT1, PRPF6, PSMD11, PSMD6, PTBP1, PXDN, RAB11FIP5, RAB3GAP1, RAP1GDS1, RBM10, RCC2, RCN1, RNH1, RPA1, RPAP3, RPL3, RUVBL1, SART1, SCFD1, SEC23IP, SEC63, SEPTIN11, SEPTIN2, SERBP1, SLC25A12, SLC25A13, SMARCA1, SMARCA4, SPTLC2, SYTL2, TBCD, TCEA1, TCERG1, TFRC, TMPO, TNPO3, U2SURP, UGGT2, UGP2, USP47, USP8, VAT1, WAPL, WDR44, XDH, XPO7, ZC3H4, ZC3HAV1, ZW10

Column: ab-250962-Supplementary-5.pdf-5-SRP54
Genes (179): ABCE1, ACBD3, ACTR1A, ADD1, ADSL, AGO2, AGRN, AK2, APEX1, API5, ASPH, ATRX, ATXN2, BAG6, BRD4, CD2AP, CKAP2, CLINT1, CNDP2, CNN2, COL5A2, COL6A2, COLGALT1, COPE, COPS5, CTTN, CUL4A, CUX1, DBNL, DCTN2, DCTN4, DDX23, DDX39B, DLAT, DNAJA2, DNPEP, DPP9, EHD3, EIF2AK2, EIF2S3, EIF3L, ENO3, EPS8, ERO1A, FAM114A2, FARSA, FHOD1, FKBP5, FKBP9, FMNL3, FNDC3A, FOCAD, G3BP1, GCC2, GFM1, GNAI2, GNE, GPS1, HBS1L, HNRNPAB, HNRNPLL, HP1BP3, HSD17B10, HSPA12A, HSPB1, IDH2, IPO5, ITGA2, ITGA3, ITIH2, ITPR2, ITSN1, KIF1C, KIF20A, KIF22, KLC1, KLC2, KNTC1, KPNA2, KPNA6, LIG1, LIMD1, LLGL1, LMAN1, LRRC47, LTN1, LYAR, MAP4K4, MAPK1, MED1, MICAL1, MICAL3, MON2, MTA2, MYEF2, MYL9, NAPA, NAT10, NAV1, NDUFV1, NEDD4, NIPBL, NONO, NOTCH2, NSFL1C, NUCB2, NUFIP2, NXN, OSBPL3, PARD3, PCK2, PDIA6, PDLIM1, PLIN2, PNPT1, POLD1, POLR1A, POLR2A, PPME1, PPP2R2A, PPP4R1, PRKAR2A, PRKCD, PRPF3, PRPS1, PRRC2B, PSIP1, PSMD13, PTPN12, PUF60, RACK1, RANGAP1, RBM14, RBM39, RIPOR1, RPN2, RPS3A, SCP2, SERPINC1, SH3KBP1, SH3PXD2B, SLC12A2, SLC25A5, SLMAP, SMARCC1, SMTN, SNX2, SPECC1, SSRP1, STAU1, STXBP2, SUGP2, SUGT1, SUN2, SUPT5H, TAGLN2, TBC1D8B, TFG, TMEM43, TMX3, TPI1, TRIM25, TRIM28, TRIOBP, TUBG1, TXNL1, UAP1, UBE4A, UBE4B, UFL1, UQCRC1, VDAC1, XPOT, XRCC6, YBX1, YWHAH, YWHAQ, YWHAZ, ZNF326

Column: ab-250962-Supplementary-5.pdf-6-TOR1AIP1
Genes (183): AACS, ABHD16A, ACAT2, ACTR2, ADA, ADK, AGPS, AKR1A1, AKR1B1, ALDH1L2, ANXA7, ARFGEF2, ARHGAP29, ARHGEF7, ATP6V1C1, ATP6V1H, BCAP31, BCAR1, BCKDHA, BIN1, BLMH, BTAF1, BTF3, BZW1, CAPZB, CASP8, CCDC93, CDC42BPA, CENPE, CFL1, CHORDC1, CIAPIN1, CLPX, CNN3, COPG2, COPS2, COPS3, CORO1C, CTR9, DBN1, DCAF1, DDX39A, DDX6, DENND2B, DLG1, DNAJC3, DOCK1, DOCK6, DYNC1LI2, EFL1, EIF3I, EIF3J, EML4, FBLIM1, FKBP15, FRYL, GALNT2, GLRX3, GOLGA5, GRIPAP1, GSPT2, GSTP1, H1-3, HDAC1, HEATR1, HEATR3, HERC6, HMGB1, HNRNPH1, HSDL2, HSPA1L, HTRA1, IDH3B, ILK, INPPL1, ITGA1, KDM1A, KIF2A, KIF3A, KIFBP, KLC4, KRT5, LEMD3, MAP2K1, MARK2, MDH2, ME2, MFGE8, MICAL2, MICALL1, MTMR6, NAA10, NANS, NCAPH, NMT1, NPM1, NRDC, NUB1, OAT, OPTN, OSBP, OTUD4, PCBP2, PCNA, PDCD11, PDHB, PDLIM4, PGM3, PI4KA, PLBD2, PML, PMPCA, POLR2B, PPIA, PPID, PPP1CA, PPP1CB, PPP2R1B, PRKAR2B, PRMT5, PSAP, PSMD14, PSME1, PTK2, PXN, PYCR1, RAB11FIP1, RAB1A, RAB1B, RAB3GAP2, RBM15, RBMX, RCC1, RCN3, RNF20, RPS3, RPS6KA3, SCRIB, SCYL1, SEC24A, SEC24B, SEL1L, SEPTIN6, SERPINB1, SF1, SH3BP4, SIN3A, SLC25A6, SLC4A1AP, SMG1, SMURF2, SPATA20, SPATS2L, SRM, STAG2, STAT5A, STOML2, STRBP, STXBP1, SUCLA2, SUCLG2, SYMPK, TBC1D4, TGFB1I1, TIMM44, TMEM214, TNIK, TNPO2, TOP2B, TOR1AIP1, TRIP6, TSR1, TTF2, UACA, UBE3A, UQCRC2, USP10, VCPIP1, WNK1, XRCC5, YAP1, YWHAG, ZFR

Column: ab-250962-Supplementary-5.pdf-7-FHL2
Genes (188): ABCC1, ABR, ACAD10, ACADS, ACSL3, ACTR10, ADAM10, ADSS2, AKAP1, ALDH2, ALDH4A1, AMACR, ANXA11, AP2M1, ARHGAP1, BCAS2, BSG, BUB1B, BZW2, CAPG, CAPNS1, CAPRIN1, CDH2, CHD3, CKB, CLIC1, CNP, COG1, COPS6, CPSF1, CS, CSNK2A2, CSTF3, CTNNA2, CTPS2, CTSD, CTTNBP2NL, CUL2, CYRIB, DCBLD2, DHX16, DHX36, DIS3, DLD, DNAJB4, DNAJC10, DRG2, DYNC1LI1, ECHS1, EHBP1L1, EIF2B3, EIF3M, EIF5A, EMD, ENO2, EXOC7, F2, FANCI, FARP1, FTO, FUBP3, GALNT2, GFPT2, GNPDA1, GPATCH8, GPHN, GPSM1, H1-2, H1-4, HDAC2, HGS, HNRNPF, HNRNPH2, HNRNPUL1, HSPA14, HSPBP1, HTT, ITGA5, ITIH3, KANK2, KIAA1671, KIF13B, KIF14, KIF2C, KRT14, LARP7, LRCH3, LRRC59, MAP2K3, MCCC2, MYCBP2, MYH11, NAMPT, NAP1L4, NDUFS2, NDUFV3, NOP56, NT5C2, NUP50, OSBPL9, PBRM1, PCBP2, PCCA, PCCB, PCMT1, PHB1, PHB2, PICALM, PIEZO1, PITPNA, PKN2, PLCD1, POGLUT2, PPA2, PPP1CC, PPP1R10, PPP1R9B, PPP2CA, PPP2CB, PPP3CA, PRDX2, PRKAR1A, PRP4K, PRPSAP1, PSAT1, PSMA1, PSMB1, PSME4, PSPC1, PUM1, RAB5C, RABGAP1, RAD21, RBBP7, RNPEP, RPAP1, RSL1D1, RTF1, SBDS, SEPTIN8, SERPINA1, SETD3, SF3A3, SNW1, SNX9, SON, SORBS2, SPATS2, SPTBN2, SPTLC1, SQOR, SRGAP1, SRGAP2, STIM1, STMN1, STRAP, STRN, STUB1, SYNPO, SYNRG, TALDO1, TANC1, TAOK1, THADA, TLN2, TMF1, TMOD3, TP53BP2, TPMT, TRAPPC8, TRRAP, TSLIG3B, TTK, TUBGCP3, TWF2, TXNDC5, UBQLN1, UCHL3, USP19, USP24, USP4, VAPA, VPS26A, VRK1, WDR26, WDR48, ZC3H11A, ZC3H14

Column: ab-250962-Supplementary-5.pdf-8-RBM26
Genes (184): ACIN1, ACSF2, ACTL6A, ACY1, AFAP1, ALAD, ALDH3A2, ALDH9A1, AMPD2, APMAP, APOE, ARF1, ARFGAP2, ARFIP1, ARHGAP5, ARHGDIA, ASH2L, ASL, ATAD2, ATP5PB, ATP6V0A1, BPTF, CAPZA1, CASK, CC2D1A, CCDC6, CD109, CDH6, CDK2, CDKN2AIP, CDR2L, CEMIP2, CHERP, CMPK1, CMTR1, CPNE2, CSK, CSNK2A1, CTSB, DAPK3, DDAH1, DDX10, DDX47, DIP2B, DIS3L2, DKC1, DLST, DNAAF5, DNAJC2, DRG1, EFHD2, ELAC2, EPS8L2, ERP44, ESD, EXOC1, FUS, FXR2, FYCO1, GATAD2B, GNL1, GRHPR, GTF2F1, GTPBP4, H1-5, HAUS6, HMGB2, HNRNPC, HTATSF1, IGF2BP2, IKBIP, KDM3B, KIFC1, KPNA4, LAMA4, LAMB2, LASP1, LUC7L3, MAP1S, MAP3K7, MAP4K4, METAP2, MRPS22, MTHFD2, NAA25, NAP1L1, NCLN, NCOA5, NIBAN1, NOL6, NUP54, NUP88, OXSR1, PARK7, PAWR, PCDH7, PCYOX1, PDIA5, PFN1, PI4K2A, PKP2, PMPCB, POLDIP3, PPAT, PPIP5K2, PPM1G, PPP1R21, PPWD1, PRKAA1, PRKACA, PRKCA, PRKCI, PRMT3, PRPF19, PRPF4, PRPS2, PSMA7, PSMD7, PTBP3, PTPN1, PUS7, QKI, RAB14, RAB2A, RAB7A, RABGGTA, RASA1, RBM12, RCN2, RNF214, RNMT, RPL10A, RPL6, RPL8, RPLP0, RPS17, RPS2, RPS4Y1, RPS7, RPSA, RTCA, RTRAF, SACK1H, SACM1L, SAMHD1, SAMM50, SCARB2, SEPTIN5, SERPINE1, SH3GL1, SLC25A4, SMU1, SNX1, SPARC, SPECC1L, SPEN, SRSF1, STK24, TACC1, THOC5, TIAL1, TOM1, TP53, TRMT6, TSG101, TSLIG3A, UBA3, UBE3C, UCHL1, UPF2, VDAC2, VPS18, VPS33A, VPS4A, VPS4B, XPNPEP1, XPO4, XRN1, YWHAB, ZC3H15, ZC3H18, ZC3HC1, ZMYND8, ZPR1

Column: ab-250962-Supplementary-5.pdf-9-NHERF1
Genes (185): ABCD3, ADRM1, AFF4, AGT, AHSG, AIP, AK3, AKR7A2, ALDH16A1, ALDH6A1, ALDOC, AP1M1, APP, APPL2, ARF4, ARFGAP1, ARPC1B, ATL1, ATP1B1, ATXN10, BAZ1A, BICD1, BUB3, CAPN7, CAVIN1, CEBPZ, CELF1, CGN, CPSF6, CPSF7, CRKL, CRTAP, CUL5, CYCS, DAB2, DDX20, DERA, DIAPH2, DNAJB1, DPF2, EIF2B4, EIF3F, ELAVL1, ELOA, FBL, FIP1L1, GAK, GALNT7, GATAD2A, GBP1, GLB1, GNB2, GNPAT, GNPDA2, GSR, GSS, HAT1, HERC4, HIBCH, HNRNPDL, HSPA13, IFIT5, IK, IMPDH1, IRGQ, ITCH, ITPR1, ITPRID2, KIF13A, KMT2A, KPNA3, LARP4, LARS2, LGALS3BP, LMAN2, LOXL2, LPCAT1, LRRC8C, LUC7L2, MAD1L1, MAGED2, MAP2K2, MAP7D3, MAT2A, MDH1, MED12, MEMO1, MET, METAP1, MICALL2, MME, MMUT, MOGS, MSH3, NDC80, NECTIN2, NOP58, NOSIP, NRP1, NUSAP1, NVL, NXF1, P3H2, P3H3, PDHA1, PDZRN3, PEBP1, PGP, PIK3C2A, PLCG1, PLRG1, PNN, POLR1B, PPIB, PPP4R3B, PRC1, PSMA5, PSMB5, PSMB7, PSME3, PSPH, PYCR3, RAB5A, RABEP1, RABEP2, RACGAP1, RAP1B, RAPH1, RBM15B, RBM27, RBM4, RBM6, RBP1, RFC2, RFC4, RNF213, RNF40, RPL7A, RPS15, RPS6, RRAS2, SAR1A, SBNO1, SCAF11, SCFD2, SEC22B, SERPINA5, SETD7, SH3BP1, SLC25A3, SMARCE1, SMPD4, SNRNP40, SNX5, SNX6, ST13, STAT6, STK3, STRN3, STT3A, STT3B, SUPV3L1, TASOR, TBL1XR1, TFIP11, TM9SF3, TNRC6B, TPT1, TRIM47, TSNAX, TUBGCP2, TWF1, U2AF2, UQCRFS1, UROD, USP48, UTP14A, VAPB, VBP1, VPS11, VPS39, VPS50, WDR11, XAB2, ZNF598

Column: ab-250962-Supplementary-5.pdf-10-AFG2A
Genes (184): AASS, ABHD11, ACOT7, ACSL1, AIMP2, ANAPC7, APC, APOH, ARHGAP12, ARL8B, ARPC1A, ASRGL1, ATP5PO, ATP6V1E1, BAIAP2, BCAM, BDH1, BLVRA, BRD2, C1QBP, CAB39, CALM1, CAMSAP1, CCN1, CCN2, CDK4, CDK6, CHCHD3, CHP1, CIP2A, CMAS, COL18A1, CRAT, CRNKL1, CSRP1, CSRP2, CUL7, CYP20A1, DAXX, DDX27, DHX57, DNAJC8, DNM2, DSP, DSTN, ECT2, EDC3, EHMT1, EIF2B5, EIF4H, EP300, EPB41L3, ERLEC1, ETFDH, EXOC5, FAM114A1, FANCD2, FEN1, FHL1, FKBP8, FLOT1, FTH1, FUT8, GALNT1, GLOD4, GNA14, GNAS, GNB1, GNB4, GNS, GOLM1, GOPC, GORASP2, GRPEL1, GUSB, H1-1, HACL2, HADH, HEATR6, HIP1, HPRT1, IFI16, INTS1, IPO11, IPO8, L1CAM, LBR, LRPAP1, LRRFIP1, LUC7L, MANF, MAP3K20, MASTL, MCM3AP, MCMBP, MIA2, MID1, MLEC, MPDZ, MRI1, MTCL2, NAA35, NAE1, NDUFA10, NDUFS3, NEK9, NEMF, NIFK, NMT2, NUP85, PAF1, PAK1, PANK4, PDE12, PELO, PELP1, PFKM, POLA2, POP1, PPIL2, PPM1B, PPP1R7, PPP1R8, PRDX4, PRPSAP2, PRRC1, PSMA4, PSMA6, PTCD3, PTGS2, PUM2, PWP1, RAB5B, RAB7A, RAD18, RAD23B, RANBP9, RAP1A, RASAL2, RBM45, RECQL, RFC3, RFC5, RPL9, RPS10, RPS19, RUFY1, SAR1B, SARS2, SDHB, SERPINB8, SF3A2, SFXN1, SHCBP1, SIRT2, SKIC8, SLC12A4, SLC16A1, SNRNP70, STK38L, STK4, SUCLG1, TBL2, TERF2, THOC1, TNS3, TRANK1, TRIP4, TRNT1, UBR1, USP39, VASN, VGF, VIRMA, VPS35L, VPS36, VTN, WBP11, WDR62, WDR70, YME1L1, ZCCHC8, ZFYVE16, ZZEF1

Column: ab-250962-Supplementary-5.pdf-11-MRTO4
Genes (183): ACADM, ACOT9, ADPGK, AHCYL2, ALDH1A2, ANAPC1, ANP32B, APLP2, ARL8A, ASAP1, ASCC2, ATP13A3, ATP5PD, BCAT1, BLVRB, BYSL, CAMLG, CAMSAP2, CAP2, CAPN5, CAPZA2, CBR3, CBX3, CBX5, CCDC124, CCDC80, CCDC91, CDC73, CDCP1, CDK13, CHD8, CLCC1, CNOT3, COA7, COG2, COG3, COG7, COMT, CORO7, CSNK2B, CTBP2, CTSH, CWF19L1, DDAH2, DDOST, DEK, DHODH, DHRS1, DHX37, DNAJB11, DOCK9, DSG2, ECD, EGFR, EIF2B1, ENSA, EPM2AIP1, ERAP1, ERAP2, ERICH5, ERP29, ETFA, ETFB, EXOC2, EXOC8, GALE, GET3, GIPC1, GIT2, GLMN, GNAI1, GNAI3, GNAQ, GNL2, GPC1, HNRNPH3, HSD3B1, IRF2BP2, KANK1, KHDRBS1, KNG1, KPNA1, KRT3, LARP4B, LAS1L, LIMS1, LMCD1, LMOD1, LRRC8A, MAP2K4, MAPK7, MCU, MESD, MMP2, MRPS9, MTA1, NAA50, NAGA, NBN, NDRG1, NDRG3, NDUFA9, NME2, NOP14, NT5DC2, OSBPL8, OTUB1, OTUD7B, PALS1, PALS2, PCM1, PCNP, PCYT1A, PDCL3, PDLIM2, PEPD, PIK3C3, PLEKHA5, PLXDC2, PPM1B, PPP1R12C, PPP1R13L, PPP1R18, PPP4C, PPP4R2, PPP4R3A, PRDX5, PRIM1, PRKACB, PRPF31, PSMB4, PSMD4, PTGR1, PYCR2, QNG1, RAE1, RAN, RBBP4, RBM4B, RELA, RFX5, RHOA, RIMOC1, RIPK1, RPL17, RPRD2, RPS11, RPS15A, RPS8, RRAS, RRS1, SCAF8, SCYL2, SEH1L, SERPINB5, SFXN3, SNX18, SNX27, SRBD1, SRC, STXBP3, SUB1, TAB1, TAF15, TAOK3, TBCB, TBK1, THUMPD1, THUMPD3, TMED10, TMTC3, TRIP13, TTC1, TUT7, UBAP2, UBFD1, UBXN1, WDR12, WIZ, WWC2, YARS2, ZMPSTE24, ZNF622

Column: ab-250962-Supplementary-5.pdf-12-PTGFRN
Genes (185): A1BG, AASDHPPT, ABCF3, ACAD9, ACTR1B, ADH5, AKT2, ANKRD50, AP3M1, AQR, ARHGAP17, ARIH1, ARL3, ARMC10, ATE1, ATM, ATPAF1, BCCIP, BMP1, BUB1, CBX1, CCDC22, CCPG1, CD276, CDK12, CDK5, CEP55, CERT1, CHMP5, CLPB, CPSF3, CRK, CSAD, CTBP1, CTSC, CYC1, DAG1, DAP3, DCP1A, DCPS, ERLIN2, ERP27, ESF1, EWSR1, EXOC3, EXOC6B, FAF2, FAM3C, FAM50A, FCHO2, FKBP3, FNTA, FST, GALM, GBA1, GEMIN4, GLA, GNA11, GOLPH3, GTF3C1, GTPBP1, HAUS3, HEATR5B, HEBP1, HELLS, HHIPL1, HIBADH, IDH3G, IKBIP, INTS4, ITPK1, ITSN2, IVD, KATNA1, KIF3B, KRT17, LACTB, LAMA1, LANCL1, LGALS3, LIG3, LPCAT4, LSG1, LTBP2, MAP3K4, MCAT, MCCC1, MIDEAS, MRTFA, MSRA, MYO10, NDUFV2, NELFB, NELFE, NHSL3, NIPSNAP2, NMRAL1, NOL10, NTN1, NUCKS1, NUDCD1, NUDCD3, OGFR, ORM1, PABPN1, PBK, PCID2, PDK3, PFDN2, PFDN6, PGRMC1, PGRMC2, PHAX, PHF2, PIK3R4, PMM2, POLDIP2, PPIE, PPP6R1, PSME2, PTPN2, PUM3, QDPR, QSOX2, RAB2B, RABGEF1, RABL6, RANBP1, REXO2, RILPL1, RPS14, RPS16, RRAGC, RSF1, RSU1, SCAF4, SELENBP1, SEPTIN10, SH3GLB1, SLC25A10, SLC25A11, SLC3A2, SLC44A1, SNRPA, SNRPA1, SORBS3, SREK1, SRPK1, SRPRB, SRSF10, SRSF9, STK39, STRIP1, STX12, SUGP1, SYAP1, SYNPO2, TACC3, TANGO6, TAPBP, TARDBP, TBCA, TEX10, THOC3, THOC6, TKFC, TM9SF2, TM9SF4, TMED9, TTC27, TTL, TXLNA, UAP1L1, UBE2Z, UBXN4, UFD1, UHRF2, VAV2, VDAC3, VEZT, VPS33B, VPS45, XPO6, YBX3, YTHDF3

Column: ab-250962-Supplementary-5.pdf-13-DCLK1
Genes (182): ADPRHL1, AGFG1, AHNAK2, AK1, AKAP13, AKT1, ALDH5A1, ALYREF, ANP32A, ARAP1, ARF5, ARHGEF12, ARIH2, ATG3, AXL, BAX, BCL2L14, BRD3, BRIX1, BTF3L4, CAB39L, CAMK2D, CASP3, CBR1, CCNA2, CENPC, CFH, CFL2, CHMP4B, CHMP7, CHPF, CNOT10, COG5, COTL1, CPNE1, CRACD, CRYBG1, CSNK1A1, CSTF2, CTCF, CTSZ, DAZAP1, DBR1, DDI2, DDX54, DHFR, DNAJC11, DNTTIP2, DTYMK, EEF1B2, ELMO2, EPB41, ERMP1, ETHE1, FAM120C, FASTKD4, FECH, FNBP1L, FSTL1, GBE1, GFM2, GNA13, GNL3L, GOLIM4, GPKOW, GRWD1, GTF2B, GTF2F2, GTSE1, HACD3, HDDC2, HS1BP3, INTS3, KAT7, KDM2A, KIF20B, KLHDC4, KLHL3, KRI1, KRT1, LDLR, LSM14A, MAPK14, MAPKAPK2, MARCKS, MARK3, MAT2B, MELK, MEPCE, MRPL1, MRPL15, MRPL37, MRPS5, MTCH2, MYG1, MYO5A, NAXD, NBEAL1, NFS1, NPC1, NSRP1, NTAN1, NUDT21, NUMB, NUP62, OGA, OPLAH, OSBPL11, PAXBP1, PBXIP1, PCYT2, PDCD10, PDPK1, PES1, PGAM5, PGK2, PGLS, PHF6, PIGS, PLK1, PNO1, POLD2, PPIG, PPIL4, PPP6C, PRKAB1, PSMB3, PTGIS, PTGR3, PTPRF, QSOX1, RAB11B, RAB13, RAB21, RDH11, RHOG, RIC8A, RMDN3, RNASEH2A, RO60, RPL13, RPL19, RPL23, RPS5, RPS9, SEPHS1, SGTA, SLC30A1, SMARCA2, SMG8, SNTB2, SPAG1, SPCS2, STBD1, STOM, STON1, SUN1, TBL3, TIA1, TMED2, TMED7, TMEM165, TOMM40, TOPBP1, TRIM5, TRMT1, TSFM, UBE2S, UBR7, URI1, UTP25, VPS28, VPS41, VPS53, VTA1, VWA8, WDFY1, WIPF2, WNT5A, ZNF512, ZRANB2, ZWILCH

Column: ab-250962-Supplementary-5.pdf-14-DHX8
Genes (184): AAR2, ABI1, ACAD11, ADPRS, AKAP8L, ALDH3B1, ANK2, AOX1, APIP, APRT, ARMCX3, ARMH3, ARSB, ASPSCR1, ATP6V1D, BMP2K, BPNT1, CA2, CADM1, CARNMT1, CASP6, CD2BP2, CDC42EP1, CDC42EP3, CELF2, CHAF1A, CHID1, CHMP2B, CLNS1A, CLU, COPS7A, CORO2A, CREBBP, CRELD2, CRYBG3, CSTF1, CTNNBL1, CWC22, CWC27, DHRS7, DNAJC9, DNM3, DUT, EBNA1BP2, EIF3K, EMC8, EP400, EXOSC6, EXOSC8, FAF1, FBXO3, FRMD6, GALK2, GALNS, GLYR1, GMPPB, GPC4, GTF2E2, HABP4, HEATR5A, HELZ, HERC1, HERC2, HEXA, HEXIM1, HMGCS1, HMGN1, HPF1, IGF2BP3, IKBKB, IMPA1, IPO13, IVNS1ABP, JMJD6, JPT2, JUND, LTBP1, LZTFL1, M6PR, MADD, MED24, METTL13, METTL16, METTL3, MICU1, MPP1, MRPL44, MTMR9, NCK1, NDUFAF7, NFX1, NIF3L1, NOC4L, NRBP1, NUDT5, NUTF2, OBSL1, OCRL, OGFOD1, OXR1, P3H4, PATL1, PBDC1, PDAP1, PIP4K2A, PLEKHO2, PLPBP, POLD3, PPM1F, PPP2R5C, PPT1, PRDX3, PRIM2, PRUNE1, PSMA3, PSMG1, PTK2B, PUDP, PURA, PUS1, QRICH1, RAB10, RAB18, RAB32, RALY, RBBP5, RBM22, RBM3, RBM47, REPS1, RFC1, RHOC, RIPK2, RNF31, RPL12, RPS12, RPS27A, SAAL1, SARNP, SDAD1, SEC13, SEC62, SETD2, SH3BGRL, SH3GLB2, SIRT1, SKA3, SMAD3, SMAD5, SMG6, SNRPB, SPR, SRSF11, SRSF2, SRSF6, STAG1, STAM2, STAU2, STK26, SURF6, SUZ12, TAP1, TAX1BP1, TBC1D23, TGFBI, THYN1, TOR1AIP2, TRIM33, TRIM56, TTC4, UBE2K, UBE2V2, UEVLD, UPF3B, URB1, USP16, VAC14, VIPAS39, VPS16, WDR33, WDR5, WDR55, WDR77, ZSWIM8

Column: ab-250962-Supplementary-5.pdf-15-GORAB
Genes (183): AARS2, ABCB7, ADAM17, AGK, AGO1, ALG11, ANKRD44, ANO6, ANP32E, ARHGAP18, ARHGAP31, ARHGEF17, ARPC4, ARVCF, ASPM, ATAD1, ATP6V0A2, AVEN, BCAR3, CAMK1D, CBL, CCDC25, CD46, CDC27, CDV3, CEP43, CFAP36, CKAP2L, CLTA, CNBP, COG4, COL4A2, CRYZ, CTSK, DENR, DIMT1, DMXL2, DNAJA3, DOHH, DPP8, DPY19L1, DYNC2H1, EDF1, EEF2K, EEFSEC, EHBP1, EIF1AX, ELP3, EPHA4, ERLIN1, EXOG, EXOSC7, F11R, FABP5, FUCA1, GAA, GGCT, GIT1, GLIPR2, GMPR2, GNA13, GNL3, GNPNAT1, GPALPP1, GPX4, GRK2, GRSF1, HAUS5, HDAC7, HDGFL2, HECTD3, HM13, HMBS, HPCAL1, HS2ST1, HSD17B12, HSPE1, ITGA8, KIDINS220, LANCL2, LGALS1, LHPP, LNPK, LRRC8E, LUM, MAN1A1, MAP4K5, MBD2, MED17, MNAT1, MORC2, MRPL38, MRPS31, MTPAP, MTX2, MYDGF, NBEA, NCEH1, NDC1, NDE1, NEK7, NIPSNAP1, NLN, NMI, NRAS, NTPCR, OSTF1, PACSIN3, PAK3, PAOX, PARVA, PDXK, PLAUR, PLEK2, PLEKHA2, PNPLA6, PNPO, POFUT2, POLR1G, POLR3A, PPIH, PPP2R5E, PPP3CB, PRKAG1, PSME3IP1, PTPA, RAB8A, RABGAP1L, RBM17, RHOT1, RNASEH2B, RNGTT, RPF2, RPL18, RPL32, RPP30, RPS21, SAP18, SCAMP3, SDF2L1, SERPIND1, SERPINE2, SERPINF2, SIPA1L3, SLAIN2, SLC25A1, SLC38A10, SOS1, SPART, SPC25, SQSTM1, SRPK2, STAM, STK38, SVIL, SYTL4, TARS2, TIMM50, TJAP1, TLK2, TMED4, TRIM3, TRMT1L, TRMT2A, TXLNG, TXN, U2AF1, UBA5, UBQLN2, UBXN7, UCKL1, WASF2, WASL, WDR43, XRCC1, YKT6, YTHDC2, YTHDF2, ZC2HC1A, ZC3H7A, ZNF281, ZNF800, ZNF830

Column: ab-250962-Supplementary-5.pdf-16-RPRD1B
Genes (183): ACP1, ACTN3, AKAP11, ALG9, ANAPC5, AP1G2, ARG2, ARID1B, ARID4B, ARL1, ATE1, ATP11A, BAG2, BCKDHB, BLTP3B, BMS1, BPNT2, BROX, C4BPA, CASP2, CAV1, CCDC86, CCZ1, CD58, CDC40, CDK5RAP3, CDK9, CHD2, CHTOP, CIAO1, CIC, CNOT9, CNPY3, COL4A1, CORO1B, CPSF2, CRYZL1, CSNK1D, CWF19L2, DBI, DBT, DCAF8, DCPH1, DCUN1D1, DDHD2, DDX41, DDX52, DHRS7B, DLGAP4, EGLN1, EIF2AK4, EIF6, ELOB, EMG1, ENDOD1, EPHB2, ERCC3, EXOSC2, FABP3, FARS2, FBLN1, FKBP7, FLOT2, FLRT3, FN3KRP, GGA1, GLE1, GMPPA, GOLM2, GPATCH1, GUK1, H2BC26, HPX, IGFBP7, IGSF23, IRS1, IST1, JUNB, KCMF1, KRAS, KRT10, KYAT3, LSM14B, MAPKAPK3, MAPRE2, MBNL1, MCTS1, MFN1, MIB1, MINK1, MIPEP, MKLN1, MLH1, MMP14, MRPL39, MRPL40, MRPL45, MTCL1, MX1, NACC1, NEDD1, NHLRC2, NLE1, NT5C3A, NTMT1, NUF2, NUP35, NUP58, OSBPL5, PAIP1, PARN, PARP14, PDPR, PFN2, PHACTR4, PHF3, PHKA2, PITHD1, PLAT, PLAU, POLR1E, POLR2C, PPM1A, PRRX1, PSMB8, PSMD9, QRSL1, RAB23, RAB31, RAB35, RALA, RASA2, RB1CC1, RCOR1, RELCH, RHEB, RPA2, RPL21, RPL24, RRP8, SEC61A1, SIPA1L1, SIRT5, SLC2A13, SLC39A10, SMAD1, SMAD2, SMAD4, SMARCB1, SMARCD2, SMS, SNAP29, SNRPD2, SNX4, SPG7, SRRM1, STIM2, STX2, TAGLN3, TBC1D10B, TBC1D13, TFAM, TOMM34, TPD52L2, TPP1, TPPP3, TRA2B, TRADD, TRAPPC11, TRMT10C, TUBGCP4, TUBGCP6, TYMS, UBE2I, UBE2L3, UFSP2, VAMP7, VPS13A, VPS52, WBP2, WDR47, WDR82, ZC3H13

Column: ab-250962-Supplementary-5.pdf-17-ILKAP
Genes (184): AAAS, AAMP, ABCB8, ACAP2, ACOX3, AFM, AGPAT3, AIFM2, APEH, ARHGEF5, ASS1, ATP6V1G1, AURKA, BABAM2, BICC1, BOP1, BRCA1, CAVIN3, CDC42, CEP131, CETN2, CFDP1, CHAMP1, CHEK2, CHTF18, CLTB, CNOT2, COG6, COL11A1, COX4I1, CRIP2, CYB5R1, DCAF5, DCAF7, DDRGK1, DENND10, DFFA, DHX38, DUS3L, EIF4E2, ELOC, ELP2, ERGIC1, FADD, FAM20B, FAM91A1, FDPS, FLAD1, FMN1, FOXO1, FRG1, GAB1, GABPA, GGA2, GLCE, GOSR1, GRB2, GTSE1, HARS2, HAUS8, HCCS, HDHD2, ISOC1, IWS1, KRR1, LAMC2, LMF2, LRBA, LSM2, MACROD1, MACROH2A1, MAP3K6, MAP4K3, MARF1, MB21D2, MED23, METTL1, MIX23, MRPL50, MRPS7, MTA3, MTMR1, MVB12B, MYBPC1, NACA, NAPG, NAXE, NCDN, NCOA7, NCOR1, NDUFA7, NDUFA8, NDUFS6, NECAP2, NMD3, NOM1, NPC2, NUP43, OSBPL6, PACS1, PAK4, PCDHGB4, PDHX, PDXP, PHPT1, PIN1, PIP4K2B, PLD2, PLEKHG3, POLR1C, POLR2H, PRCC, PRPF38B, PSMG2, PTGES2, PTMA, QTRT1, RAB12, RAC1, RAD23A, RALGAPA1, RBP4, RBPMS, RCL1, REEP5, RFX1, RHOB, RIDA, RING1, RIOK2, RPL18A, RPL27, RPL28, RPL30, RPS13, RPS18, RRP1, SET, SGPL1, SH3BGRL3, SLC25A15, SMNDC1, SNX17, SPAST, SRI, SRSF4, SSBP1, STAMBP, STARD13, STK25, STRN4, STX7, TBC1D9B, TBCC, TERF2IP, TEX264, TIGAR, TIPRL, TMCC1, TMEM209, TMX1, TMX2, TOR1A, TRAF2, TRAPPC12, TRIM26, TRIM36, TRMT5, TSC1, TUFT1, TUT4, UBE2J1, UBE2N, UBE2V1, UPP1, UPRT, URB2, USP28, VPS37B, VWA5A, WAC, ZFC3H1, ZFYVE1, ZMYM2

Column: ab-250962-Supplementary-5.pdf-18-HRAS
Genes (182): ABHD10, ABHD14B, ADARB1, AMBP, APBB2, ARB2A, ARF6, ARID5B, ARL2, ARMC6, ARMC8, ARNT, AURKB, AVEN, CALCOCO1, CAMK1, CARM1, CARMIL1, CBLB, CCDC50, CCNB2, CD46, CEP41, CFB, CHM, CHMP2A, CISD1, CNOT4, CNPY2, COPS7B, CROT, CWC15, DCAF11, DDX50, DDX56, DHPS, DHX32, DMXL1, DNASE2, DOCK5, DPM1, EHMT2, EIF1, EIF2B2, EIF4ENIF1, EOGT, EPG5, EPN1, ERGIC3, ERO1B, EXOSC4, EZH2, FAM162A, FAM169A, FBLN1, FBXO7, FERMT1, FETUB, FMNL2, FNBP4, GALNT16, GALT, GLO1, GMFB, GNPTAB, GPX1, GPX7, GRB10, GSK3A, GSTK1, GSTM3, GTF2E1, GTF2H1, IL18, INPP1, INPP5F, INPP5K, INTS14, KDM5C, KGD4, KRT75, LEMD2, LRIF1, LYPLA1, MARK1, MED27, MFF, MLLT1, MORC3, MRPL11, MRPL2, MRPL9, MRPS11, MRPS26, MRPS27, MVK, NAGLU, NCAPD3, NDUFA13, NF2, NIPSNAP3A, NISCH, NOC3L, NOP53, NPEPL1, NSDHL, OSBPL1A, PAFAH1B3, PDCL, PIGT, PIP4K2C, PNKP, POFUT1, POGLUT1, POLR2E, POLR2G, PPOX, PPP3R1, PRKRA, PSMD10, PTRH2, PURB, RAB34, RAB8B, RAF1, RAP2B, RBM28, RC3H1, REXO4, RHOT2, RICTOR, RMDN1, RNF114, RPAP2, RPL35A, RPS24, RPUSD2, RUFY3, SAMD4A, SDF4, SERPINF1, SHC1, SIK3, SLC1A5, SLC33A1, SLC38A2, SLC9A1, SMC6, SNX30, SPAG5, SPC24, STX5, STXBP5, SYNC, TAB2, TCAF2, TEX2, TLE1, TM9SF1, TMED3, TMEM87A, TNFAIP2, TOE1, TOM1L2, TOR3A, TSC22D4, TXNDC9, UQCRB, UTP3, UTP6, VAT1L, WARS2, WASHC1, WDR3, WDR36, WDR45B, WDR81, WDR89, YTHDC1, YY1, ZNF217, ZNF787
